Source: Rummagene, which extracts columns of genes from supplementary tables. Genes are given as human symbols even where the study used another organism, and not in the table's order.

Genes (10): FNDC3B, ERGIC3, ABTB1, FNBP1, FOXO4, ALDH6A1, NPTN, DEGS1, CTH, VPS28
Column: fgene-12-758591.nxml--lncRNA
Caption: > 0.85 and p < 0.01, identifying 12 core ceRNA regulatory sub-networks (Figure 6A; **Table 1**)  12 core ceRNA regulatory pahyways associated with resistance to EGFR-TKIs in NSCLCERGIC3DEGS1ALDH6A1VPS28FNDC3BFNBP1ABTB1CTHFOXO4NPTN

Paper: PMC8632870
